Source: Rummagene, which extracts columns of genes from supplementary tables. Genes are given as human symbols even where the study used another organism, and not in the table's order.

Genes (228): H2AC18, ANKRD37, CDA, KRT6C, CERS3, DUOXA1, AGPAT2, PFKFB4, TENM2, SDCBP2, PTHLH, SLC39A2, SBSN, CA9, JUP, GJB5, MAP2K1, TUBB2A, PKP3, PLEKHN1, APOBEC3A, PGAM1, ADCK5, POU3F1, NDFIP2, EFNB2, SH3BP1, IVL, ERO1A, ACOT7, CA12, PKM, LMNTD2, PLCXD1, ANXA1, FAM162A, IMPA2, RAP2B, SERPINB5, RNF141, DSG1, FAM174A, ACAP3, HILPDA, CCDC120, ALS2CL, NRBP2, MCUB, IL20RB, KATNBL1, SDR9C7, PLA2G4E, TOM1, STXBP2, KRT6A, BHLHE40, VEGFA, PPP2R2C, S100A2, DUOX1, SEMA4B, CLTB, TMEM54, WFDC5, HK2, IL1RN, KRT14, SPRYD7, PLEKHG5, GJB2, NECTIN4, DYNLL1, RNF223, SLC34A3, H2AC19, NUAK2, GRHL1, S100A8, CLIC3, SLC67A1, PLP2, TMEM9B, KPRP, STIM1, ZDHHC13, TCAF2, SH3GL1, SLC2A1, PGLYRP3, PPP1R3G, S100A6, ELL2, RAB9A, HRAS, PGF, RASSF7, MUC1, PPP1R13L, PGAM4, ZNF385A, B3GNT4, GYS1, GRHL3, VAMP8, ZFP36L1, KRTDAP, CARHSP1, GUK1, TMEM79, EVPL, ANXA8, ULBP2, HMOX2, NDRG1, DHRS1, CSTB, DSG3, GJB6, ARPC5L, RAB10, IZUMO4, TSPAN10, IFI27, SPRR1B, FABP5, SDC1, RHOV, CRYBG2, KIFC2, NIBAN2, CEACAM19, CD164L2, FAM25G, ATP6V1D, RAB38, SH3BGRL3, SFN, LY6D, SCNN1D, METRNL, KCTD11, EFNA3, NLRX1, CIB1, TECR, SPINK6, CDKN1A, SLC28A3, LPAR5, RAC1, ARPC3, TSC22D2, LDHA, PPME1, TNFRSF25, RBX1, RALGDS, PYGL, EPS8L2, ANXA2, FGFBP1, HBEGF, OSTF1, TUBA4A, BTBD10, GNA15, DSC2, BNIP3, HSPB1, GPR15LG, RAET1G, ADM, PPFIA4, GJA1, TSG101, KRT16, HSD17B1, MNMIP1, HES4, PEDS1, ANGPTL4, NMRK1, ELOVL1, ENO2, NXPH4, NECTIN1, SACK1H, GSDMC, TOLLIP, LCE1F, GIPC1, TUBB6, HES2, LTB4R, SACK1A, COXFA4L2, TMEM91, PGLYRP4, C1orf74, AMPD3, RABGGTA, FAM25A, TMEM40, KRT5, SULT2B1, IL1A, S100A10, TMEM45A, LCE3E, RAET1E, CDKN2D, S100A12, EGLN3, PHLDA2, SLC6A8, SPRR5, CA2, RNH1, ARLN, KRT6B, S100A11, ARL4D, S100A16, KRT17, PERP, MVK, GPR87, BICD2
Column: 40001_2025_2512_MOESM3_ESM.xlsx-Sheet1-Unnamed_7

Genes (223): SMIM12, FGFBP1, SH2D5, TCF20, GNA15, KRT17, P4HB, KLK9, ZDHHC18, PHRF1, FRMD8, RALB, LDHA, TRAF6, SFN, FPGT-TNNI3K, KDM7A, PPP1R3G, SACK1A, HMOX2, PLSCR3, FPGT, KRT31, MAP2K4, CES4A, PRRG1, RGS20, S100A2, TMEM134, CLTB, ATP8B3, CHPF, FAM25A, SACK1H, P3H2, MPZL2, TGM1, BMAL2, WDFY2, PFKFB4, S100A16, RAB11FIP5, TRIM7, STPG1, AMPD3, SLC37A2, SGSH, NIPSNAP3A, KRT16, HBEGF, FHIP1A, COQ4, SPRR1A, IL36RN, EPS8L2, KCNG2, TUBB6, CYB5R2, TNK1, SLC25A1, OR51S1, GALK1, SLC2A1, ZBED2, GRHL3, TUBA3C, PGLYRP3, ALDH3A2, MAFG, MPZL3, NSDHL, SDCBP2, STRIP2, ANKRD37, SMCO2, UBE2H, DNAJB6, UCN2, ANXA8L1, PPARD, MKNK1, WNT9A, SIRT7, IZUMO4, KLK8, ALDOC, PTGES2, CLIP4, FOSL1, TBC1D2, NDRG1, OPHN1, TOLLIP, GPR15LG, KLF5, RAD21L1, SLC9A3, UFSP2, GJB2, ZBTB43, DUSP7, EGLN3, CRYBG2, MOB3C, BNC1, NDEL1, KDM4B, OXSR1, SLCO1B3, ANXA2, MOB2, S100A10, PI4K2A, LAD1, IL1A, LYPD3, POLD4, ARL4D, TCAF2, LRRC8A, DENND2C, CD58, RAB38, GJB6, CPNE8, CFAP157, CDCP1, BCL10, PPL, IL22RA1, ENDOG, MALL, ZDHHC5, KRT5, IL36B, ABHD17A, NUDT18, KRT75, TM4SF19, GYS1, LEP, ANGPTL4, RHOD, ZNF446, PGAM1, LUZP1, MAB21L3, TMBIM1, PLD2, SNX33, PKP1, DSG3, ADM, RABGGTA, CAV2, GJB3, GJB5, SQOR, RRAS2, USP43, PTHLH, EXD3, PLS3, B9D1, UPP1, RNASE7, KRT6C, KRT13, TUBB4B, TNFAIP1, GSDMC, RNH1, NLRX1, AHNAK2, LPAR5, ADORA2B, NUAK2, SH3GL1, LTB4R, TIGD5, ARPC5L, P2RY2, KCTD11, DUSP9, ALS2CL, WNT7B, ELK3, SLC27A4, ARHGAP32, WASF2, BTBD10, YOD1, SPRR1B, CLMB, YIF1B, C19orf33, PLIN3, GALE, PHLDB2, MKNK2, VPS25, KRT6A, RASSF7, CRCT1, SACK1G, NECTIN1, AK4, RNF222, SSH3, PPM1J, PI3, NRG1, SERPINB1, PITPNM3, HRAS, DCUN1D3, VLDLR, SLC10A6, NIBAN2, METRNL, MPDU1, C11orf91, ERO1A
Column: 40001_2025_2512_MOESM4_ESM.xlsx-Sheet1-Top_300_Most_Relevant_Genes_to_MIR210HG_in_dataset_GSE53624

Paper: PMC11987309
